Source: Rummagene, which extracts columns of genes from supplementary tables. Genes are given as human symbols even where the study used another organism, and not in the table's order.

Genes (1279): AASDHPPT, ABCA5, ABCC4, ABCD2, ABI3, ABLIM1, ABRAXAS1, ACADSB, ACO2, ACP3, ACSL1, ACVR2B, ADAM17, ADAMTSL4, ADAP1, ADAP2, ADCY7, ADD3, ADGRE2, ADGRE5, ADM, AGL, AGPAT2, AGTRAP, AHCTF1, AHCYL2, AHSP, AIDA, AIF1, AIRIM, AKAP11, AKAP5, AKT3, ALDH3B1, ALDH5A1, ALG10B, ALKBH8, AMIGO1, ANKAR, ANKEF1, ANKHD1, ANKIB1, ANKRD13C, ANKRD22, ANKRD28, ANKRD33B, ANPEP, ANXA2, ANXA5, AP1AR, AP5B1, APC, APOBEC3A, APOBR, APOL1, AQP9, ARAP3, ARFGEF1, ARFGEF2, ARHGAP12, ARHGEF10L, ARHGEF40, ARL11, ARL5B, ARPC4, ARRDC3, ASCC3, ASCL2, ASGR1, ASGR2, ASH1L, ASPM, ASRGL1, ASTE1, ATAD2B, ATE1, ATF2, ATF3, ATF5, ATG2B, ATOSA, ATOSB, ATOX1, ATP10D, ATP11B, ATP13A3, ATP6V0B, ATP6V0D1, ATP8A1, ATP8A2, AXIN2, B3GNT2, BATF, BATF3, BBS10, BCL2A1, BCL3, BCL6, BDH2, BEND4, BEST1, BICRAL, BIRC6, BLTP1, BLTP3A, BLVRA, BLVRB, BORA, BORCS6, BRI3, BRMS1, BRPF3, BRWD1, BST1, BST2, BTAF1, C16orf54, C19orf38, C1QA, C1QB, C1QC, C1orf54, C21orf91, C3AR1, C5AR1, C5AR2, C5orf22, C5orf24, C6orf120, CACHD1, CACNA1A, CALHM6, CAMK4, CAMSAP2, CAP1, CAPG, CAPN7, CARD16, CARD9, CARMIL1, CARNMT1, CASD1, CASP1, CASS4, CATSPER1, CBLL1, CCDC107, CCDC126, CCDC141, CCDC149, CCDC159, CCDC200, CCNG1, CCNG2, CCNK, CCNT2, CCR1, CCR4, CCSER2, CD14, CD163, CD200R1, CD27, CD28, CD300C, CD300E, CD300H, CD300LB, CD300LF, CD33, CD34, CD36, CD63, CD93, CDA, CDC14A, CDC14B, CDC42EP4, CDK17, CDK5R1, CDKN1A, CDKN1C, CDR2, CEACAM3, CEACAM4, CEBPA, CEBPB, CEBPD, CENPC, CEP120, CEP128, CEP170, CEP350, CEP68, CEP97, CEPT1, CERS6, CETP, CFAP97, CFD, CFL2, CHMP4A, CILK1, CIMAP1B, CITED4, CKAP2, CKAP4, CLEC12A, CLEC4D, CLEC4E, CLINT1, CNOT1, CNOT6, CNOT6L, CNPY3, CNST, CNTNAP2, COBLL1, COG3, COL19A1, COL6A3, CORO7, CPLANE1, CPPED1, CR2, CREB5, CRISPLD2, CSF3R, CSGALNACT1, CST3, CSTA, CTIF, CTSB, CTSD, CTSO, CTSZ, CTU1, CUEDC1, CYFIP1, CYP1B1, CYP27A1, CYSTM1, DACH1, DCAF17, DCHS1, DCK, DDAH2, DDHD2, DENND11, DENND6A, DENND6B, DGAT2, DHX58, DIP2B, DIPK1A, DIXDC1, DLAT, DLG4, DMXL1, DNAJB4, DNAJC14, DOCK9, DOK1, DOK3, DPP4, DPY19L4, DRAP1, DSC1, DSC2, DTD2, DUSP1, DUSP14, DUSP3, DUSP5, DUSP6, DYRK2, DYSF, E2F2, EBLN2, EDAR, EDEM1, EFCAB14, EFCAB7, EFHD2, EGR1, EHBP1L1, EIF3L, EIF4EBP1, ELAPOR1, ELAPOR2, ELF1, ELK4, ELOVL5, EMB, EMILIN2, ENPP4, ENTPD5, EOGT, EPB41L3, EPB42, EPC2, EPHA4, EPN1, ERAP1, ERCC5, ERCC6L2, ERVH48-1, ESCO1, ETAA1, ETS1, ETV3, EXTL2, F5, FAM111B, FAM117B, FAM135A, FAM13B, FAM20C, FAM89A, FAM89B, FBN2, FBP1, FBXL19, FBXL3, FBXO11, FBXO3, FBXO30, FBXO6, FCER1A, FCER1G, FCGR1A, FCGR2A, FCGR2C, FCGR3B, FCN1, FES, FFAR2, FGD4, FGR, FHIP2A, FIGNL1, FIRRM, FKTN, FLVCR2, FNDC3A, FOLR3, FOS, FOXN2, FOXO3B, FPR1, FPR2, FRS2, FSTL3, FTL, FUOM, FUT7, FZD2, FZD6, G2E3, GAA, GABPA, GADD45B, GALNT7, GAS2L1, GAS6, GASK1B, GBGT1, GCA, GCNT4, GCSAM, GFM2, GLB1L, GLT1D1, GLUL, GNA13, GNA15, GNPDA2, GOLGA7, GORAB, GPAM, GPBAR1, GPR15, GPR160, GPR162, GPR183, GPR35, GPX7, GRINA, GRN, GRPEL2, GSDMD, GSTCD, GTF2A1, GZMK, H1-0, H1-2, HAAO, HACE1, HAUS6, HBA1, HBA2, HBD, HBG1, HBG2, HBM, HBP1, HCK, HDAC9, HEATR1, HEATR5B, HECTD1, HELB, HELZ2, HERC5, HIPK1, HIVEP1, HIVEP2, HK3, HLTF, HLX, HMG20A, HMOX1, HOMER3, HOOK1, HP, HPCAL4, HPGD, HPS3, HRH2, HS3ST3B1, HSF5, HSPA13, HSPA1B, HSPA6, IBTK, ICE1, ICE2, ICOS, IER5L, IFI27, IFI27L2, IFI35, IFI44, IFI44L, IFI6, IFIT1, IFIT3, IFITM2, IFITM3, IFT80, IGSF6, IKZF2, IKZF5, IL15RA, IL1B, IL1RN, IL23A, IL6ST, IL7R, IMPA2, IMPDH1, INAFM1, INKA2, INPP4B, INTS2, IRAG1, IRAK2, IRF1, IRF7, ISG15, ITCH, ITGA1, ITGA4, ITGA6, ITGAX, ITGB1, ITGB7, ITPR3, ITPRIPL2, JAM3, JDP2, JOSD2, JRKL, KANSL1L, KBTBD4, KCNA3, KCNE3, KCNJ15, KCNJ2, KCNK6, KCNMB1, KCNQ5, KCTD15, KCTD3, KCTD9, KDM3A, KIAA0930, KIAA1586, KLF1, KLF12, KLF3, KLHDC1, KLHDC7B, KLHDC8B, KLHL14, KLHL28, KLHL3, KLRC1, KLRK1, KMT2C, LANCL1, LAP3, LATS1, LBR, LDB2, LDLRAD4, LEF1, LGALS1, LGALS2, LGALS9, LIG4, LILRA1, LILRA2, LILRA5, LILRA6, LILRB1, LILRB2, LILRB3, LILRB4, LIN9, LMAN1, LMBRD2, LMO2, LMO7, LNX2, LOC102723407, LOC102724971, LPAR2, LRG1, LRIG1, LRMDA, LRP1, LRP6, LRRC23, LRRC25, LRRC4, LRRC8B, LRRN3, LSM11, LSR, LST1, LTBR, LTN1, LY6E, LY96, LYL1, LYSMD3, LZTFL1, MAFB, MAML2, MAN2A1, MANEA, MAP10, MAP3K11, MAP3K6, MAP4K3, MAP4K5, MAPK6, MARCKS, MARCO, MARS2, MAT2A, MATCAP1, MBLAC2, MBNL2, MBOAT7, MBTD1, MCEMP1, MCM2, MCM9, MCOLN1, MDFIC, MED13, MED21, MED23, MEF2A, MEFV, MEMO1, MEST, METRNL, MEX3C, MFAP3, MFSD6, MGA, MGAT4A, MGST1, MIB1, MIER3, MIIP, MILR1, MKRN2, MLLT11, MME, MMP25, MNDA, MORC3, MPP7, MROH6, MRPS34, MRTFB, MS4A4A, MS4A6A, MS4A7, MSH2, MSR1, MSRB1, MT-ATP8, MT-ND4L, MT-ND5, MT2A, MTARC1, MTMR11, MTMR2, MTNAP1, MTR, MTUS1, MTX3, MX1, MX2, MXD3, MYB, MYBL1, MYEF2, MYL4, MYOF, MYSM1, NAGK, NAIP, NAMPT, NAT14, NAV1, NBEA, NBPF3, NCAPG2, NCF1, NCF2, NCF4, NCOA2, NCOA3, NDFIP2, NDUFA13, NDUFA9, NECTIN2, NEDD4, NEK4, NEK7, NELL2, NEMP1, NET1, NEURL1, NEXN, NFAM1, NFE2, NFIX, NFYA, NIBAN2, NICOL1, NIPA1, NLRC4, NLRP12, NNT, NOD2, NOG, NPAS2, NPAT, NPDC1, NPIPB15, NPL, NR1D2, NR2C2, NRG1, NRIP1, NT5E, NTNG2, NTSR1, NUDT16, NUFIP2, NUP153, NUS1, OAF, OAS1, OAS3, OASL, OGFR, OPN3, ORC3, OSBPL1A, OSBPL8, OSCAR, OSM, OTOF, OTUD4, OTUD6B, OXR1, P2RY13, P2RY14, P2RY2, PADI2, PALB2, PALS1, PAN2, PANK3, PAQR3, PAQR8, PARD6B, PARL, PARP12, PARP15, PARS2, PARVG, PCBP1, PDCD6, PDE1B, PDE3B, PDE4B, PDGFD, PDIK1L, PDLIM5, PDLIM7, PDXK, PDZD8, PEAK3, PEG10, PER2, PFKFB4, PGD, PHC2, PHC3, PHETA1, PHETA2, PHLDB2, PHLPP2, PHOSPHO1, PIBF1, PIGF, PIGH, PIGL, PIGW, PIK3CA, PIK3R1, PIK3R4, PIKFYVE, PILRA, PKIA, PKN2, PLA2G7, PLAG1, PLAUR, PLB1, PLBD1, PLCL1, PLCXD2, PLD1, PLEKHA8, PLEKHF2, PLEKHO2, PLIN3, PLK4, PLPPR2, PLSCR1, PLXNA4, PLXNB2, PLXND1, PNPLA6, POLI, POLR2J3, POU2F2, POU5F2, PPFIBP1, PPM1F, PPM1N, PPP1R15B, PPTC7, PRAM1, PRIMPOL, PRKAA1, PRKAB2, PRKACB, PRKCD, PRKCI, PRKD3, PRKRA, PRMT2IP, PROCA1, PRPF39, PRR11, PRRG4, PSAP, PSTPIP1, PTAFR, PTAR1, PTBP2, PTCH1, PTK6, PTPN11, PTPN22, PTPRC, PTPRK, PXYLP1, PYCARD, PYGL, QSOX1, R3HDM1, RAB20, RAB27B, RAB31, RAB32, RAB33B, RAB34, RAB5C, RAB8B, RAD21, RALB, RANBP2, RANBP6, RAP2A, RAPGEF2, RASA1, RASA2, RASGRP1, RASGRP4, RASSF4, RBAK, RBBP9, RBL2, RBM12B, RBM47, RBP7, RCAN3, RCBTB1, RCN2, RECK, RECQL, RESF1, RETN, REV3L, RFFL, RFX7, RGCC, RGS16, RGS2, RHOB, RHOBTB3, RHOC, RIN1, RIN2, RINT1, RNASE2, RNF111, RNF138, RNF144A, RNF175, RNF19A, RNF24, RNF38, ROBO1, ROGDI, RORA, RRAS, RRP12, RSAD2, RSPH3, RTKN2, RTL6, RTN2, RTTN, RUNX2, RUSC2, RXRA, RYK, S100A10, S100A11, S100A12, S100A4, S100A6, S100A8, S100A9, S100P, S100Z, S1PR1, SACS, SALL2, SAMD4A, SAMTOR, SAT2, SATB1, SCAF8, SCRN3, SCYL2, SDC3, SDHAF3, SEC23A, SEC24B, SECISBP2L, SECTM1, SEL1L3, SELENBP1, SEMA4A, SENP7, SEPSECS, SERINC2, SERPINA1, SERPINB6, SERPINF2, SERPING1, SERTAD1, SERTAD3, SESN3, SGTB, SH2B2, SH3BP1, SH3BP4, SH3TC1, SH3YL1, SHPRH, SHROOM1, SIGLEC1, SIGLEC14, SIGLEC16, SIGLEC7, SIGLEC9, SIKE1, SIL1, SINHCAF, SIPA1L2, SIRPA, SIRPB1, SKAP2, SKIC3, SLAIN1, SLC10A7, SLC11A1, SLC12A2, SLC15A3, SLC16A10, SLC16A3, SLC16A7, SLC19A2, SLC23A2, SLC24A4, SLC25A15, SLC25A36, SLC25A46, SLC26A2, SLC27A1, SLC27A3, SLC2A6, SLC31A1, SLC35D1, SLC35G1, SLC37A2, SLC38A1, SLC39A10, SLC40A1, SLC43A2, SLC43A3, SLC49A3, SLC4A1, SLC4A7, SLC6A12, SLC7A7, SLC7A8, SLC8A1, SLC9B2, SLCO4C1, SLFN5, SLMAP, SLX4IP, SMAD5, SMAD7, SMARCAD1, SMARCD3, SMCO4, SMG1, SMURF2, SNX16, SNX25, SOCS1, SOCS3, SOCS4, SOCS5, SORT1, SOS1, SP3, SP4, SPAG16, SPATS2L, SPHK1, SPI1, SPIN1, SPINT1, SPON1, SPRY2, SPTB, SPTBN1, SQOR, SRC, SRGAP2B, SSBP2, STAB1, STAC3, STAG1, STAT2, STEAP4, STK3, STXBP2, STXBP4, STYX, SUCO, SULF2, SULT1A1, SUN1, SYNJ1, SYTL2, TAB2, TAF2, TAGLN, TALDO1, TANC2, TASOR2, TASP1, TATDN1, TBC1D14, TBC1D4, TBCCD1, TBXAS1, TC2N, TCEA1, TCF12, TCF7L2, TCIRG1, TCN2, TDRD9, TEDC1, TENT5A, TESC, TET1, TFPT, TGFBI, TGFBR2, TGM2, THAP12, THAP5, THAP6, THAP9, THEMIS, THEMIS2, TIPARP, TMEM106A, TMEM106B, TMEM121B, TMEM150B, TMEM161B, TMEM169, TMEM176A, TMEM176B, TMEM184C, TMEM237, TMEM243, TMEM38A, TMEM51, TMEM63C, TMEM91, TMTC3, TMTC4, TMX3, TNFAIP2, TNFRSF10C, TNFRSF1B, TNFRSF8, TNFSF10, TNFSF13B, TNFSF4, TNIK, TNKS, TNKS2, TNNI2, TNNT1, TNS1, TOB1, TOGARAM1, TOM1, TOMM5, TOP2B, TP53I3, TPP2, TPPP3, TRAPPC6B, TRAPPC8, TRAT1, TREM1, TRIM23, TRIM32, TRIM37, TRPM7, TRUB1, TSHZ3, TSLIG2, TSPO, TSPYL4, TST, TSTD2, TUBB1, TUBB2A, TVP23B, TWSG1, TXNDC16, TYMP, TYROBP, UBE2L6, UBE4A, UBR1, UBR3, UBR5, UBTD1, UFM1, UHMK1, UNC93B1, UPK3A, UPP1, USF3, USP25, USP34, USP37, USP38, USP45, USP46, USP47, USP53, USP6NL, VAMP5, VASH1, VCAN, VCF1, VDR, VENTX, VPS13A, VPS13B, VPS9D1, VSTM1, VWA8, WARS1, WASHC1, WASL, WDFY3, WDHD1, WDR73, WNT5B, WWP1, WWTR1, XPO4, XPR1, XYLT1, YES1, YOD1, YPEL2, ZBED4, ZBP1, ZBTB1, ZBTB10, ZBTB11, ZBTB21, ZBTB26, ZBTB38, ZBTB41, ZBTB47, ZBTB6, ZCCHC14, ZCCHC4, ZDBF2, ZDHHC2, ZDHHC20, ZEB1, ZFP3, ZFP30, ZFP36L2, ZFP62, ZFR, ZKSCAN8, ZMYM1, ZMYM2, ZMYM4, ZMYM5, ZMYND11, ZNF10, ZNF100, ZNF107, ZNF117, ZNF134, ZNF138, ZNF140, ZNF146, ZNF154, ZNF155, ZNF175, ZNF184, ZNF197, ZNF217, ZNF235, ZNF253, ZNF254, ZNF257, ZNF260, ZNF28, ZNF280B, ZNF304, ZNF33A, ZNF345, ZNF354C, ZNF367, ZNF382, ZNF385A, ZNF418, ZNF420, ZNF441, ZNF443, ZNF470, ZNF484, ZNF486, ZNF507, ZNF510, ZNF511, ZNF518A, ZNF518B, ZNF519, ZNF525, ZNF529, ZNF540, ZNF543, ZNF550, ZNF567, ZNF569, ZNF571, ZNF595, ZNF608, ZNF614, ZNF615, ZNF644, ZNF654, ZNF664, ZNF675, ZNF678, ZNF680, ZNF681, ZNF69, ZNF70, ZNF703, ZNF708, ZNF717, ZNF736, ZNF737, ZNF749, ZNF761, ZNF770, ZNF776, ZNF780A, ZNF782, ZNF790, ZNF792, ZNF805, ZNF829, ZNF83, ZNF852, ZNF860, ZNF92, ZRANB1, ZSCAN12, ZSCAN32, ZWILCH
Column: 41541_2025_1121_MOESM4_ESM.csv--Ensembl_Gene_Name

Genes (173): ABCD2, ACO2, ADAP1, ALDH5A1, ANKRD36B, ANKRD36C, APAF1, APOBEC3A, ASGR2, ATF5, ATP10D, ATP5ME, ATRN, BRCA2, BST2, C1QC, CAP1, CAPS, CCDC85B, CD1C, CD200, CDCA7L, CDK14, CDT1, CENPE, CHMP4A, CHTF18, CIMAP1B, CLSPN, CMPK2, CNOT1, COPG2, CORO7, CR2, CREB5, CXCR5, CYTH3, DCHS1, DHX58, ECHDC2, EIF2AK2, EIF2S3B, EIF3L, EPHA4, ERV3-1, ETV3, FAM89B, GAS6, GPR155, H4C3, HDAC10, HELZ2, HERC5, HERC6, HLX, HOMER3, HPS3, IFI27, IFI35, IFI44, IFI44L, IFI6, IFIT1, IFIT3, IFITM3, INPP4B, INSL3, IRAK2, IRF7, ISG15, ITGB7, JOSD2, KLF11, KLHDC7B, LAMC1, LAMP3, LGALS9, LOC102723407, LY6E, MARCKS, MEMO1, MEX3C, MKRN2, MRPL2, MRPS18C, MT-CYB, MT-ND4L, MT1E, MT1F, MT1X, MT2A, MX1, MX2, MXD3, N4BP2L2, NECTIN2, NELL2, NEXN, NPDC1, NRIP1, NT5E, NTNG2, OAS1, OASL, OTOF, PABPC3, PARL, PARP9, PCLAF, PCSK7, PDE1B, PDE4B, PDZD8, PEG10, PET100, PHC1, PHLPP1, PIKFYVE, PIP5K1B, PLEKHG1, POLR2J3, POTEE, POTEF, POU5F2, PSMA6, PTPN11, RAB35, RABAC1, RCN3, RETN, RIN1, RNASE2, RSAD2, RSKR, S100A8, S100A9, SEC24C, SEL1L3, SH3BP1, SIGLEC1, SLC11A1, SLC35D1, SNX25, SPATS2L, SPIN1, STAB1, STK24, STXBP2, SWAP70, TBC1D14, TBC1D9, TBCCD1, TEDC1, THAP12, TMEM86B, TNFSF13B, TNNT1, TOP2A, TREML2, TRIM56, TSTD2, TYMP, USP6NL, UST, VPS9D1, XAF1, XYLT1, ZBP1, ZBTB20, ZNF155, ZNF217, ZNF664, ZRANB1
Column: 41541_2025_1121_MOESM5_ESM.csv--Ensembl_Gene_Name

Genes (750): ABCA1, ABCA13, ABCB1, ABCD2, ABLIM1, ACER3, ACP3, ACSL1, ACSS2, ADAM9, ADAMTSL4, ADGRE1, ADGRE2, ADGRG3, ADM, ADPRH, AGTPBP1, AGTRAP, AHSP, AIF1, AK5, ALDH1A1, ALDH3B1, ALOX5, AMACR, ANKFY1, ANKRD22, ANKRD50, ANKS1A, ANO10, ANPEP, ANXA2, ANXA3, ANXA4, ANXA5, AP5B1, APAF1, APLP2, APOBEC3A, AQP9, ARHGEF40, ARL11, ARMH1, ARSB, ASAH1, ASAP1, ASGR1, ASGR2, ASPH, ATF7IP2, ATOSB, ATP6V0D1, ATP6V0E2, ATP6V1A, ATP8B3, AZU1, B4GALT5, BACH1, BASP1, BAZ1A, BAZ2B, BCAT1, BCKDK, BCL11B, BCL2A1, BCL3, BCL6, BLVRA, BLVRB, BMP2K, BPGM, BST1, BST2, C12orf76, C15orf40, C19orf38, C1QA, C1QB, C1QC, C1RL, C3AR1, C5AR1, C9orf72, CACNA2D4, CAMK4, CAMP, CAPG, CAPN2, CARD6, CARD9, CASP1, CASP5, CASS4, CCDC59, CCL5, CCR1, CCR2, CCR3, CD14, CD151, CD163, CD177, CD247, CD248, CD27, CD28, CD300A, CD300C, CD300E, CD300H, CD300LF, CD33, CD36, CD3D, CD3G, CD52, CD55, CD63, CD8A, CD93, CDC42BPB, CDC42EP4, CDK5, CDKN1C, CDR2, CEACAM4, CEBPB, CEBPD, CEMIP2, CEP68, CES1, CFAP97, CGAS, CHML, CHP1, CHST15, CIRBP, CKAP4, CLC, CLEC12A, CLEC4D, CLEC7A, CLTC, CLU, CMPK2, CMSS1, COG4, COLGALT1, COQ8A, COX6A1, CPA3, CPD, CPEB4, CPPED1, CPQ, CR1, CR1L, CREB5, CREG1, CRISP3, CRISPLD2, CSF2RB, CSF3R, CSTA, CTNNA1, CTSA, CTSB, CTSG, CTSH, CTSL, CTSS, CTSZ, CXCL16, CXCR1, CYFIP1, CYP1B1, CYSTM1, DAPK1, DDX60, DDX60L, DEFA1, DEFA1B, DEFA3, DENND6B, DGAT2, DHX58, DICER1, DMXL2, DNAJC13, DOCK5, DOK3, DPYD, DPYSL2, DRAM1, DSC2, DSE, DTX3L, DUSP6, DYSF, E2F2, EEIG1, EIF2AK2, EIF2D, ELANE, ELMO2, EMILIN2, EMP1, EPB41L3, EPHA4, EPHB2, EPSTI1, ERG28, ETV6, EXTL2, F13A1, F5, FAAP100, FAM162A, FAR1, FAR2, FAS, FBN2, FBP1, FBXO6, FCAR, FCER1A, FCER1G, FCGBP, FCGR1A, FCGR2A, FCGR3A, FCGR3B, FCN1, FCN2, FES, FFAR2, FGD4, FGFBP2, FGR, FKBP15, FKBP5, FLOT1, FLVCR2, FNDC3B, FOLR3, FOS, FOSL2, FPGT, FPR1, FPR2, FRAT1, FRAT2, FTL, FZD6, GAA, GAL3ST4, GALK1, GALNS, GALNT3, GAPDH, GAS6, GAS7, GASK1B, GATA2, GATA3, GBA1, GBGT1, GCA, GCH1, GCNT1, GGCX, GIPC1, GLB1, GLIPR2, GLUL, GM2A, GMPPA, GNB4, GNLY, GNS, GORASP1, GPA33, GPAT3, GPCPD1, GPR183, GPR84, GPX7, GRINA, GRN, GSN, GYG1, HABP4, HAL, HAUS4, HAVCR2, HBA1, HBA2, HBD, HBG1, HBG2, HCK, HDC, HELZ2, HERC5, HGF, HK2, HK3, HMGN2, HMOX1, HP, HPSE, HRH2, HSPA1A, HSPA1B, HSPA5, HSPA6, HSPH1, IDH1, IFI16, IFI35, IFI44, IFI44L, IFI6, IFIH1, IFIT1, IFIT1B, IFIT2, IFIT3, IFITM3, IFNGR1, IFNGR2, IGF2R, IGFBP7, IGSF6, IKZF2, IL1B, IL1RAP, IL1RN, IMPA2, IQGAP2, IRAK3, IRAK4, IRF5, IRF7, ISG15, ITGAM, ITGAX, ITGB2, JUNB, KAT14, KCNE3, KCNJ15, KCNJ2, KCTD11, KCTD12, KIF13A, KIF1B, KLHL2, KLRB1, KRT10, KYNU, LAG3, LAP3, LAX1, LBH, LCK, LCN2, LDHA, LDLR, LDLRAP1, LGALS1, LGALS9, LILRA1, LILRA2, LILRA5, LILRA6, LILRB1, LILRB2, LILRB3, LILRB4, LIMK2, LMNB1, LMO2, LMTK1, LOXL3, LPCAT2, LRG1, LRP1, LRRC25, LRRK2, LRRN3, LTA4H, LTB4R, LTBR, LTF, LY96, LYL1, LYN, LYRM7, LYZ, MAFB, MAL, MAN1C1, MANBA, MAP3K11, MAP3K20, MAP3K6, MAP3K7CL, MARCHF1, MARCO, MBOAT7, MCEMP1, MCOLN1, MCTP2, MEFV, MEGF9, MERTK, METRNL, METTL9, MGAM, MGST1, MGST2, MLKL, MMP14, MMP25, MMP8, MMP9, MNDA, MPHOSPH9, MPO, MPZL2, MRPS18B, MS4A4A, MS4A6A, MS4A7, MSRB1, MTF1, MTHFD2, MTHFR, MTSS1, MVP, MX1, MX2, MXD1, MYD88, MYOF, NACC2, NAGK, NAIP, NAMPT, NANS, NAPRT, NBEAL2, NCEH1, NCF2, NCF4, NCKAP1L, NCR1, NECTIN2, NELL2, NEU1, NFAM1, NFE2, NFKBIZ, NIBAN1, NIBAN2, NLRC3, NLRC4, NLRP12, NOD2, NOG, NPL, NRDC, NUCB1, NUDT16, NUMB, OAS1, OAS2, OAS3, OASL, OAT, OCIAD2, OLFM2, OS9, OSCAR, OTOF, P2RX7, PADI2, PADI4, PALB2, PAPSS1, PAPSS2, PAQR8, PARP14, PARP9, PCBD1, PCED1A, PDCD5, PDE7A, PEAK3, PFKFB4, PGD, PIK3AP1, PIK3IP1, PILRA, PIM3, PKM, PLA2G4A, PLA2G7, PLAAT4, PLAUR, PLB1, PLBD1, PLCB3, PLD1, PLD2, PLEKHA1, PLEKHO2, PLIN3, PLOD1, PLOD3, PLSCR1, PLXDC1, PLXNB2, PLXNC1, PLXND1, PML, PNKD, PPP1R3B, PPP4R1, PRAM1, PRKCD, PSTPIP2, PTAFR, PTPRJ, PTPRK, PTPRO, PYCARD, PYGL, PYHIN1, QPCT, QSOX1, RAB20, RAB31, RAB37, RAB3D, RASGRP4, RASSF4, RBM47, RBPJ, RCBTB2, RETN, RGCC, RGL1, RGL4, RGS2, RHOF, RHOH, RHOT1, RILP, RIN1, RIN2, RNASE2, RNASEL, RNF130, RNF144B, RNF149, RNF213, RNF24, RPL30, RPS25, RPS27, RRAS, RRBP1, RRP12, RSAD2, RTL10, RUSC2, S100A11, S100A12, S100A4, S100A6, S100A8, S100A9, S100P, SAMD9L, SAMHD1, SBNO2, SCARB2, SCPEP1, SDCBP, SEC24D, SECTM1, SEMA4A, SEPTIN11, SERPINA1, SERPINB1, SERPINF1, SERPING1, SFXN5, SGMS2, SH2D1B, SH2D2A, SH3TC1, SHKBP1, SHTN1, SIAE, SIGLEC1, SIGLEC10, SIGLEC14, SIGLEC7, SIGLEC9, SIKE1, SIL1, SIPA1L2, SIRPA, SIRPB1, SIRPB2, SKAP2, SKI, SLC11A1, SLC12A9, SLC15A3, SLC16A3, SLC16A6, SLC22A15, SLC22A16, SLC22A4, SLC24A4, SLC25A24, SLC26A6, SLC27A3, SLC2A14, SLC2A3, SLC30A1, SLC30A4, SLC35F6, SLC36A1, SLC46A2, SLC49A3, SLC4A1, SLC6A12, SLC7A7, SLC8A1, SLC9A9, SLC9D1, SMPDL3A, SNCA, SNX10, SNX27, SOCS3, SORT1, SPI1, SPINT1, SPTLC2, SQOR, SS18L2, SSBP2, SSBP3, ST14, STAB1, STAT2, STAT4, STEAP4, STK3, STX11, STXBP2, SYNJ1, TBC1D2, TBC1D8, TBK1, TBXAS1, TCEA3, TCF7L2, TCIRG1, TCN1, TCN2, TDRD7, TDRD9, TEP1, TESPA1, TGFBI, THBD, THEMIS, THEMIS2, TIMP2, TKT, TLE3, TLN1, TLR1, TLR2, TLR4, TLR5, TLR6, TMED5, TMEM120A, TMEM14C, TMEM150B, TMEM176A, TMEM176B, TMEM263, TMEM71, TNFAIP3, TNFSF10, TNFSF13B, TNRC6C, TNS3, TOB1, TOR1B, TOR4A, TPP1, TRABD2A, TRAT1, TREM1, TRIB1, TRIM21, TRIM22, TRIM25, TRPM2, TSHZ3, TSPO, TYMP, TYROBP, UBASH3A, UBFD1, UNC93B1, UPP1, VAMP5, VCAN, VDR, VIM, VNN1, VNN2, VPS16, VPS9D1, VRK2, VSTM1, VWA5A, WARS1, WDFY3, WLS, XAF1, XCL1, ZBTB14, ZEB2, ZFAND5, ZFP82, ZNF106, ZSCAN32, ZSWIM6
Column: 41541_2025_1121_MOESM6_ESM.csv--Ensembl_Gene_ID

Genes (752): ABCA1, ABCA13, ABCB1, ABCD2, ABLIM1, ACER3, ACP3, ACSL1, ACSS2, ADAM9, ADAMTSL4, ADGRE1, ADGRE2, ADGRG3, ADM, ADPRH, AGTPBP1, AGTRAP, AHSP, AIF1, AK5, ALDH1A1, ALDH3B1, ALOX5, AMACR, ANKFY1, ANKRD22, ANKRD50, ANKS1A, ANO10, ANPEP, ANXA2, ANXA3, ANXA4, ANXA5, AP5B1, APAF1, APLP2, APOBEC3A, AQP9, ARHGEF40, ARL11, ARMH1, ARSB, ASAH1, ASAP1, ASGR1, ASGR2, ASPH, ATF7IP2, ATOSB, ATP6V0D1, ATP6V0E2, ATP6V1A, ATP8B3, AZU1, B4GALT5, BACH1, BASP1, BAZ1A, BAZ2B, BCAT1, BCKDK, BCL11B, BCL2A1, BCL3, BCL6, BLVRA, BLVRB, BMP2K, BPGM, BST1, BST2, C12orf76, C15orf40, C19orf38, C1QA, C1QB, C1QC, C1RL, C3AR1, C5AR1, C9orf72, CACNA2D4, CAMK4, CAMP, CAPG, CAPN2, CARD6, CARD9, CASP1, CASP5, CASS4, CCDC59, CCL5, CCR1, CCR2, CCR3, CD14, CD151, CD163, CD177, CD247, CD248, CD27, CD28, CD300A, CD300C, CD300E, CD300H, CD300LF, CD33, CD36, CD3D, CD3G, CD52, CD55, CD63, CD8A, CD93, CDC42BPB, CDC42EP4, CDK5, CDKN1C, CDR2, CEACAM4, CEBPB, CEBPD, CEMIP2, CEP68, CES1, CFAP97, CGAS, CHML, CHP1, CHST15, CIRBP, CKAP4, CLC, CLEC12A, CLEC4D, CLEC7A, CLTC, CLU, CMPK2, CMSS1, COG4, COLGALT1, COQ8A, COX6A1, CPA3, CPD, CPEB4, CPPED1, CPQ, CR1, CR1L, CREB5, CREG1, CRISP3, CRISPLD2, CSF2RB, CSF3R, CSTA, CTNNA1, CTSA, CTSB, CTSG, CTSH, CTSL, CTSS, CTSZ, CXCL16, CXCR1, CYFIP1, CYP1B1, CYSTM1, DAPK1, DDX60, DDX60L, DEFA1, DEFA1B, DEFA3, DENND6B, DGAT2, DHX58, DICER1, DMXL2, DNAJC13, DOCK5, DOK3, DPYD, DPYSL2, DRAM1, DSC2, DSE, DTX3L, DUSP6, DYSF, E2F2, EEIG1, EIF2AK2, EIF2D, ELANE, ELMO2, EMILIN2, EMP1, EPB41L3, EPHA4, EPHB2, EPSTI1, ERG28, ETV6, EXTL2, F13A1, F5, FAAP100, FAM162A, FAR1, FAR2, FAS, FBN2, FBP1, FBXO6, FCAR, FCER1A, FCER1G, FCGBP, FCGR1A, FCGR2A, FCGR2C, FCGR3A, FCGR3B, FCN1, FCN2, FES, FFAR2, FGD4, FGFBP2, FGR, FKBP15, FKBP5, FLOT1, FLVCR2, FNDC3B, FOLR3, FOS, FOSL2, FPGT, FPR1, FPR2, FRAT1, FRAT2, FTL, FZD6, GAA, GAL3ST4, GALK1, GALNS, GALNT3, GAPDH, GAS6, GAS7, GASK1B, GATA2, GATA3, GBA1, GBGT1, GCA, GCH1, GCNT1, GGCX, GIPC1, GLB1, GLIPR2, GLUL, GM2A, GMPPA, GNB4, GNLY, GNS, GORASP1, GPA33, GPAT3, GPCPD1, GPR183, GPR84, GPX7, GRINA, GRN, GSN, GYG1, HABP4, HAL, HAUS4, HAVCR2, HBA1, HBA2, HBD, HBG1, HBG2, HCK, HDC, HELZ2, HERC5, HGF, HK2, HK3, HMGN2, HMOX1, HP, HPSE, HRH2, HSPA1A, HSPA1B, HSPA5, HSPA6, HSPH1, IDH1, IFI16, IFI35, IFI44, IFI44L, IFI6, IFIH1, IFIT1, IFIT1B, IFIT2, IFIT3, IFITM3, IFNGR1, IFNGR2, IGF2R, IGFBP7, IGSF6, IKZF2, IL1B, IL1RAP, IL1RN, IMPA2, IQGAP2, IRAK3, IRAK4, IRF5, IRF7, ISG15, ITGAM, ITGAX, ITGB2, JUNB, KAT14, KCNE3, KCNJ15, KCNJ2, KCTD11, KCTD12, KIF13A, KIF1B, KLHL2, KLRB1, KRT10, KYNU, LAG3, LAP3, LAX1, LBH, LCK, LCN2, LDHA, LDLR, LDLRAP1, LGALS1, LGALS9, LILRA1, LILRA2, LILRA5, LILRA6, LILRB1, LILRB2, LILRB3, LILRB4, LIMK2, LMNB1, LMO2, LMTK1, LOXL3, LPCAT2, LRG1, LRP1, LRRC25, LRRK2, LRRN3, LTA4H, LTB4R, LTBR, LTF, LY96, LYL1, LYN, LYRM7, LYZ, MAFB, MAL, MAN1C1, MANBA, MAP3K11, MAP3K20, MAP3K6, MAP3K7CL, MARCHF1, MARCO, MBOAT7, MCEMP1, MCOLN1, MCTP2, MEFV, MEGF9, MERTK, METRNL, METTL9, MGAM, MGST1, MGST2, MLKL, MMP14, MMP25, MMP8, MMP9, MNDA, MPHOSPH9, MPO, MPZL2, MRPS18B, MS4A4A, MS4A6A, MS4A7, MSRB1, MTF1, MTHFD2, MTHFR, MTSS1, MVP, MX1, MX2, MXD1, MYD88, MYOF, NACC2, NAGK, NAIP, NAMPT, NANS, NAPRT, NBEAL2, NCEH1, NCF2, NCF4, NCKAP1L, NCOR2, NCR1, NECTIN2, NELL2, NEU1, NFAM1, NFE2, NFKBIZ, NIBAN1, NIBAN2, NLRC3, NLRC4, NLRP12, NOD2, NOG, NPL, NRDC, NUCB1, NUDT16, NUMB, OAS1, OAS2, OAS3, OASL, OAT, OCIAD2, OLFM2, OS9, OSCAR, OTOF, P2RX7, PADI2, PADI4, PALB2, PAPSS1, PAPSS2, PAQR8, PARP14, PARP9, PCBD1, PCED1A, PDCD5, PDE7A, PEAK3, PFKFB4, PGD, PIK3AP1, PIK3IP1, PILRA, PIM3, PKM, PLA2G4A, PLA2G7, PLAAT4, PLAUR, PLB1, PLBD1, PLCB3, PLD1, PLD2, PLEKHA1, PLEKHO2, PLIN3, PLOD1, PLOD3, PLSCR1, PLXDC1, PLXNB2, PLXNC1, PLXND1, PML, PNKD, PPP1R3B, PPP4R1, PRAM1, PRKCD, PSTPIP2, PTAFR, PTPRJ, PTPRK, PTPRO, PYCARD, PYGL, PYHIN1, QPCT, QSOX1, RAB20, RAB31, RAB37, RAB3D, RASGRP4, RASSF4, RBM47, RBPJ, RCBTB2, RETN, RGCC, RGL1, RGL4, RGS2, RHOF, RHOH, RHOT1, RILP, RIN1, RIN2, RNASE2, RNASEL, RNF130, RNF144B, RNF149, RNF213, RNF24, RPL30, RPS25, RPS27, RRAS, RRBP1, RRP12, RSAD2, RTL10, RUSC2, S100A11, S100A12, S100A4, S100A6, S100A8, S100A9, S100P, SAMD9L, SAMHD1, SBNO2, SCARB2, SCPEP1, SDCBP, SEC24D, SECTM1, SEMA4A, SEPTIN11, SERPINA1, SERPINB1, SERPINF1, SERPING1, SFXN5, SGMS2, SH2D1B, SH2D2A, SH3TC1, SHKBP1, SHTN1, SIAE, SIGLEC1, SIGLEC10, SIGLEC14, SIGLEC7, SIGLEC9, SIKE1, SIL1, SIPA1L2, SIRPA, SIRPB1, SIRPB2, SKAP2, SKI, SLC11A1, SLC12A9, SLC15A3, SLC16A3, SLC16A6, SLC22A15, SLC22A16, SLC22A4, SLC24A4, SLC25A24, SLC26A6, SLC27A3, SLC2A14, SLC2A3, SLC30A1, SLC30A4, SLC35F6, SLC36A1, SLC46A2, SLC49A3, SLC4A1, SLC6A12, SLC7A7, SLC8A1, SLC9A9, SLC9D1, SMPDL3A, SNCA, SNX10, SNX27, SOCS3, SORT1, SPI1, SPINT1, SPTLC2, SQOR, SS18L2, SSBP2, SSBP3, ST14, STAB1, STAT2, STAT4, STEAP4, STK3, STX11, STXBP2, SYNJ1, TBC1D2, TBC1D8, TBK1, TBXAS1, TCEA3, TCF7L2, TCIRG1, TCN1, TCN2, TDRD7, TDRD9, TEP1, TESPA1, TGFBI, THBD, THEMIS, THEMIS2, TIMP2, TKT, TLE3, TLN1, TLR1, TLR2, TLR4, TLR5, TLR6, TMED5, TMEM120A, TMEM14C, TMEM150B, TMEM176A, TMEM176B, TMEM263, TMEM71, TNFAIP3, TNFSF10, TNFSF13B, TNRC6C, TNS3, TOB1, TOR1B, TOR4A, TPP1, TRABD2A, TRAT1, TREM1, TRIB1, TRIM21, TRIM22, TRIM25, TRPM2, TSHZ3, TSPO, TYMP, TYROBP, UBASH3A, UBFD1, UNC93B1, UPP1, VAMP5, VCAN, VDR, VIM, VNN1, VNN2, VPS16, VPS9D1, VRK2, VSTM1, VWA5A, WARS1, WDFY3, WLS, XAF1, XCL1, ZBTB14, ZEB2, ZFAND5, ZFP82, ZNF106, ZSCAN32, ZSWIM6
Column: 41541_2025_1121_MOESM6_ESM.csv--Ensembl_Gene_Name

Genes (448): ABLIM1, ACP3, ACSL1, ADAM9, ADAMTSL4, ADGRE1, ADGRE2, ADM, ADPRH, ALDH3B1, AMPD2, ANKFY1, ANKRD22, ANO9, ANPEP, AP5B1, APBB1, APLP2, APOBEC3A, APOL1, AQP9, ARAP1, ARHGAP26, ARHGEF40, ARRB1, ASAH1, ASGR1, ASGR2, ATG7, ATP11A, ATP6V0B, ATP6V0D1, ATXN1, AUTS2, BCL2A1, BCL6, BEST1, BIRC3, BLK, BLVRA, BST1, BST2, C19orf38, C1QA, C1QB, C1QC, C1RL, C5AR1, CALHM6, CAMK4, CAPN2, CARD16, CASP1, CCDC25, CCR1, CCR2, CCRL2, CD14, CD151, CD163, CD300A, CD300C, CD300E, CD300LB, CD300LF, CD36, CD63, CD93, CDKN2AIP, CEBPB, CEBPD, CES1, CFD, CHST15, CISH, CKAP4, CLC, CLEC12A, CLEC4D, CLEC4E, CLEC7A, CLMB, CLMN, CLU, CMPK2, COL6A2, CPD, CPPED1, CPQ, CR1, CR1L, CREB5, CRISPLD2, CSF1R, CSF2RB, CSF3R, CST3, CTNNA1, CTSA, CTSB, CTSS, CXCL16, CYFIP1, CYP1B1, DENND3, DMXL2, DOK3, DSC2, DTX3L, DUSP3, DUSP6, DYSF, EEIG1, EHBP1L1, ELAPOR2, EMILIN2, EPB41L3, EPSTI1, F5, FAS, FBN2, FCAR, FCER1A, FCER1G, FCGR2A, FCGR3A, FCGR3B, FCN1, FCN2, FES, FFAR2, FGR, FLVCR2, FNDC3B, FOSL2, FPR1, FPR2, FTL, FUCA1, GAA, GAB2, GALE, GALNS, GAS6, GAS7, GASK1B, GCA, GGCX, GLB1, GLB1L, GLIPR2, GLUL, GNB4, GNPDA2, GNS, GOLM1, GRINA, GRN, HCK, HELZ2, HERC5, HERC6, HK2, HK3, HMGN2, HMGN3, HMOX1, HPSE, HRH2, HS1BP3, ICAM1, IDH1, IFI27, IFI44, IFI44L, IFI6, IFIT1, IFIT2, IFIT3, IFIT5, IFITM3, IGSF6, IL1RN, IL4I1, IMPDH1, IRAK3, IRF5, IRF7, ISG15, ITGAM, ITGAV, ITGAX, ITGB2, JUNB, KCNJ15, KCNJ2, KCNQ1, KIAA0930, KIF23, KLF4, KRT10, KSR1, KYNU, LAP3, LBH, LDLR, LEF1, LGALS1, LGALS3, LGALS9, LILRA1, LILRA2, LILRA5, LILRA6, LILRB1, LILRB2, LILRB3, LILRB4, LMNB1, LMO2, LOXL3, LPCAT2, LRP1, LRPAP1, LRRC25, LRRK2, LRRN3, LST1, LTA4H, LTBR, LYN, MAFB, MAP3K6, MAP3K8, MARCHF1, MARCO, MBOAT7, MCEMP1, MEFV, MERTK, MFNG, MGAM, MLKL, MLLT6, MMP8, MNDA, MOV10, MPEG1, MPO, MRPL42, MRPL51, MS4A4A, MS4A7, MSRB1, MTFR1, MTHFD2, MTMR11, MVP, MX1, MX2, MXD1, MYD88, MYOF, NACC2, NADK, NAGA, NAIP, NAMPT, NANS, NBEAL2, NCF1, NCF2, NCK1, NECTIN2, NELL2, NFAM1, NFE2, NFKBIZ, NIBAN1, NIBAN2, NLRC4, NLRP12, NLRP3, NOD2, NPL, NUDT16, OAS1, OAS2, OAS3, OASL, OCIAD2, OPLAH, OSCAR, P2RY13, PARP9, PDK4, PGAM1, PGD, PIK3AP1, PILRA, PIM3, PLAUR, PLB1, PLBD1, PLBD2, PLIN3, PLOD1, PLOD3, PLSCR1, PLXDC2, PLXNB2, PLXNC1, PLXND1, POTEF, POU2F2, PRAM1, PRKCD, PSAP, PTAFR, PTPRK, PYGL, QPCT, QSOX1, RAB20, RAB32, RAB3D, RASGRP4, RCAN3, RELT, RETN, RGCC, RGS10, RGS2, RHOB, RNASE2, RNF130, RNF213, RNPEP, RPL41, RPS25, RPS27, RSAD2, S100A11, S100A12, S100A4, S100A8, S100A9, SCARB2, SCPEP1, SDCBP, SECTM1, SEMA4A, SERPINA1, SERPINB1, SERPING1, SFXN3, SH3YL1, SIGLEC1, SIGLEC10, SIGLEC14, SIGLEC9, SIPA1L2, SIRPA, SIRPB1, SKAP2, SLAMF7, SLC11A1, SLC15A3, SLC16A3, SLC19A1, SLC25A24, SLC27A3, SLC2A14, SLC2A3, SLC37A2, SLC43A2, SLC46A2, SLC49A4, SLC7A7, SLC8A1, SMPDL3A, SNX27, SOCS3, SORT1, SPI1, SPINT1, SRC, STAB1, STAC3, STAT2, STMN3, STX11, SULF2, SULT1A1, TAF1D, TBXAS1, TC2N, TCIRG1, TCN2, TGFBI, THBD, THEMIS2, TIMP2, TLR1, TLR2, TLR4, TMEM14C, TMEM150B, TMEM176A, TMEM176B, TMEM204, TNFAIP2, TNFRSF1B, TNFRSF8, TNFSF10, TNFSF13B, TNS3, TOM1, TOR1B, TPP1, TREM1, TRPM2, TSEN34, TSPO, TTYH2, TUBA1A, TUBA1C, TYMP, TYROBP, UBA7, UBC, UNC93B1, UPP1, VAMP5, VCAN, VNN2, VSIR, VSTM1, VWA5A, WARS1, WDFY3, WLS, WSB1, XAF1, ZEB2, ZNF385A, ZNF516, ZNF688
Column: 41541_2025_1121_MOESM7_ESM.csv--Ensembl_Gene_ID

Genes (453): ABLIM1, ACP3, ACSL1, ADAM9, ADAMTSL4, ADGRE1, ADGRE2, ADM, ADPRH, ALDH3B1, AMPD2, ANKFY1, ANKRD22, ANO9, ANPEP, AP5B1, APBB1, APLP2, APOBEC3A, APOL1, AQP9, ARAP1, ARHGAP26, ARHGEF40, ARRB1, ASAH1, ASGR1, ASGR2, ATG7, ATP11A, ATP6V0B, ATP6V0D1, ATXN1, AUTS2, BCL2A1, BCL6, BEST1, BIRC3, BLK, BLVRA, BST1, BST2, C19orf38, C1QA, C1QB, C1QC, C1RL, C5AR1, CALHM6, CAMK4, CAPN2, CARD16, CASP1, CCDC25, CCR1, CCR2, CCRL2, CD14, CD151, CD163, CD300A, CD300C, CD300E, CD300LB, CD300LF, CD36, CD63, CD93, CDKN2AIP, CEBPB, CEBPD, CES1, CFD, CHST15, CISH, CKAP4, CLC, CLEC12A, CLEC4D, CLEC4E, CLEC7A, CLMB, CLMN, CLU, CMPK2, COL6A2, CPD, CPPED1, CPQ, CR1, CR1L, CREB5, CRISPLD2, CSF1R, CSF2RB, CSF3R, CST3, CTNNA1, CTSA, CTSB, CTSS, CXCL16, CYFIP1, CYP1B1, DENND3, DMXL2, DOK3, DSC2, DTX3L, DUSP3, DUSP6, DYSF, EEIG1, EHBP1L1, ELAPOR2, EMILIN2, EPB41L3, EPSTI1, F5, FAS, FBN2, FCAR, FCER1A, FCER1G, FCGR2A, FCGR3A, FCGR3B, FCN1, FCN2, FES, FFAR2, FGR, FLVCR2, FNDC3B, FOSL2, FPR1, FPR2, FTL, FUCA1, GAA, GAB2, GALE, GALNS, GAS6, GAS7, GASK1B, GCA, GGCX, GLB1, GLB1L, GLIPR2, GLUL, GNB4, GNPDA2, GNS, GOLM1, GRINA, GRN, HCK, HELZ2, HERC5, HERC6, HK2, HK3, HMGN2, HMGN3, HMOX1, HPSE, HRH2, HS1BP3, ICAM1, IDH1, IFI27, IFI44, IFI44L, IFI6, IFIT1, IFIT2, IFIT3, IFIT5, IFITM3, IGSF6, IL1RN, IL4I1, IMPDH1, IRAK3, IRF5, IRF7, ISG15, ITGAM, ITGAV, ITGAX, ITGB2, JUNB, KCNJ15, KCNJ2, KCNQ1, KIAA0930, KIF23, KLF4, KRT10, KSR1, KYNU, LAP3, LBH, LDLR, LEF1, LGALS1, LGALS3, LGALS9, LILRA1, LILRA2, LILRA5, LILRA6, LILRB1, LILRB2, LILRB3, LILRB4, LMNB1, LMO2, LOXL3, LPCAT2, LRP1, LRPAP1, LRRC25, LRRK2, LRRN3, LST1, LTA4H, LTBR, LYN, MAFB, MAP3K6, MAP3K8, MARCHF1, MARCO, MBOAT7, MCEMP1, MEFV, MERTK, MFNG, MGAM, MLKL, MLLT6, MMP8, MNDA, MOV10, MPEG1, MPO, MRPL42, MRPL51, MS4A4A, MS4A7, MSRB1, MT-CO1, MT-CYB, MT-ND1, MT-ND2, MT-ND5, MTFR1, MTHFD2, MTMR11, MVP, MX1, MX2, MXD1, MYD88, MYOF, NACC2, NADK, NAGA, NAIP, NAMPT, NANS, NBEAL2, NCF1, NCF2, NCK1, NECTIN2, NELL2, NFAM1, NFE2, NFKBIZ, NIBAN1, NIBAN2, NLRC4, NLRP12, NLRP3, NOD2, NPL, NUDT16, OAS1, OAS2, OAS3, OASL, OCIAD2, OPLAH, OSCAR, P2RY13, PARP9, PDK4, PGAM1, PGD, PIK3AP1, PILRA, PIM3, PLAUR, PLB1, PLBD1, PLBD2, PLIN3, PLOD1, PLOD3, PLSCR1, PLXDC2, PLXNB2, PLXNC1, PLXND1, POTEF, POU2F2, PRAM1, PRKCD, PSAP, PTAFR, PTPRK, PYGL, QPCT, QSOX1, RAB20, RAB32, RAB3D, RASGRP4, RCAN3, RELT, RETN, RGCC, RGS10, RGS2, RHOB, RNASE2, RNF130, RNF213, RNPEP, RPL41, RPS25, RPS27, RSAD2, S100A11, S100A12, S100A4, S100A8, S100A9, SCARB2, SCPEP1, SDCBP, SECTM1, SEMA4A, SERPINA1, SERPINB1, SERPING1, SFXN3, SH3YL1, SIGLEC1, SIGLEC10, SIGLEC14, SIGLEC9, SIPA1L2, SIRPA, SIRPB1, SKAP2, SLAMF7, SLC11A1, SLC15A3, SLC16A3, SLC19A1, SLC25A24, SLC27A3, SLC2A14, SLC2A3, SLC37A2, SLC43A2, SLC46A2, SLC49A4, SLC7A7, SLC8A1, SMPDL3A, SNX27, SOCS3, SORT1, SPI1, SPINT1, SRC, STAB1, STAC3, STAT2, STMN3, STX11, SULF2, SULT1A1, TAF1D, TBXAS1, TC2N, TCIRG1, TCN2, TGFBI, THBD, THEMIS2, TIMP2, TLR1, TLR2, TLR4, TMEM14C, TMEM150B, TMEM176A, TMEM176B, TMEM204, TNFAIP2, TNFRSF1B, TNFRSF8, TNFSF10, TNFSF13B, TNS3, TOM1, TOR1B, TPP1, TREM1, TRPM2, TSEN34, TSPO, TTYH2, TUBA1A, TUBA1C, TYMP, TYROBP, UBA7, UBC, UNC93B1, UPP1, VAMP5, VCAN, VNN2, VSIR, VSTM1, VWA5A, WARS1, WDFY3, WLS, WSB1, XAF1, ZEB2, ZNF385A, ZNF516, ZNF688
Column: 41541_2025_1121_MOESM7_ESM.csv--Ensembl_Gene_Name

Paper: PMC12340147 (part 2 of 2)
